Gene lists read by software from the paper's tables and supplementary files (Rummagene). Names were converted to human gene symbols, whatever the organism studied; row order is not kept.

Genes (6): CDC37, GRB2, HSPA5, ERBB2, AP2M1, SHC1
Column: msb201361-s8.pdf-0-Unnamed_0
Caption: Review Process File

Genes (111): HNRNPF, PTK2B, HNRNPC, ANXA5, UBAP2, TNS3, OCLN, F11R, SRCIN1, ACTC1, CDK2, TXNRD1, ARCN1, PKP4, ERBB2, HIPK3, MPZL1, CNN3, EPHA4, LDHB, EPS8, TFRC, NECTIN2, TLN1, FER, GIT1, GAB1, TNK2, ANXA11, FRS2, HNRNPR, FLNB, KIAA1217, SHB, NEDD9, DHX9, ASAP2, ACTN4, EMD, ACTB, ARHGAP35, GPRC5A, ABI1, ADGRL2, RBM14, CDV3, ITSN2, PTPRA, PTK2, NECTIN4, INSR, LPP, G6PD, TGM2, RIN1, FRK, EPHB3, TKT, ABCD2, STAT3, GSK3A, PAG1, HNRNPK, HIPK1, PALS1, PIK3R2, TJP2, EPHA1, PARD3, CAVIN1, LYN, SHC1, EGFR, EPHB4, ERBB3, RAB34, CAV1, MET, PLEC, ADAM9, EEF1A1, EPHA2, IRS2, MYO1E, INPPL1, PPP1CB, DYRK2, DAPP1, PKP2, FYN, RAN, SNW1, SIRPA, GSTP1, ROBO1, ACTN1, PKP3, BCAR1, G3BP1, ABL1, PTTG1, LSR, MAP1B, BCAR3, LDHA, ANXA2, TYK2, CDCP1, DDX3X, EPHB2, DBNL
Column: msb201361-s3.xls-pY_data_in_PC9-Protein_Name
Caption: Supplementary Data File S2

Genes (7): GRB2, SHC1, EGFR, HSPA5, ARAF, CDC37, CDK9
Column: msb201361-s5.xls-Drug_List-Target_Protein
Caption: Supplementary Data File S4

Genes (5): EGFR, CDC37, ERBB3, HSPA5, ERBB2
Column: msb201361-s7.xls-PCR-Primer-Unnamed_1
Caption: Supplementary Data File S6

Genes (98): MAPK12, CAV1, FUS, RPS6KA6, CILK1, HSPA2, HSP90AA1, CDK11B, MYH9, RPS6KA4, PTPN12, SQSTM1, STAT3, IKBKG, MAPK14, CTNNB1, PIK3R1, CDK2, ERBB3, NEFH, CHUK, EGFR, ATP1A3, CDK13, VAPB, PIK3CB, TGM2, MAP3K11, AKAP9, CDC37, EPHA2, FGFR4, PKP2, PHB1, ARHGEF5, ERRFI1, CLK3, CDH3, RAF1, TTN, GSK3A, PIK3R3, PRKCSH, YWHAQ, MRPS22, MAK, PPP2CA, PIK3CA, MET, YWHAZ, HSPA5, AP2M1, CCT3, BLK, CDK4, PTPRA, SHC2, CANX, CDH1, ARAF, DDR1, RPS6KA3, FYN, LRPPRC, PRKDC, PIK3R2, BCR, POF1B, GAB1, HACD3, PLEC, CDK11A, ERBB4, DHCR7, YWHAE, TUFM, HSP90AB1, GRB2, ATP2A2, SHC1, HSPA1L, CBL, PTK2, MAP3K10, CDK9, PPP2R1A, YES1, AAK1, EIF2AK2, PPP4R4, SLC25A3, PPP2CB, ERBB2, PKM, RPS6KA1, TFG, MAP3K9, CDK12
Column: msb201361-s4.xls-RNAi_library_information-Gene_Symbol
Caption: Supplementary Data File S3

Genes (13): CDK12, ATP2A2, EGFR, RPS6KA4, PRKCSH, ARAF, PPP2R1A, AP2M1, IKBKG, CDK2, MYH9, ERRFI1, HSPA1L
Column: msb201361-s4.xls-RNAi_daughter_plate_template-Unnamed_2
Caption: Supplementary Data File S3

Genes (11): NEFH, ERBB4, ATP1A3, PIK3R3, FGFR4, DHCR7, RPS6KA3, PTPRA, RAF1, CLK3, HSPA2
Column: msb201361-s4.xls-RNAi_daughter_plate_template-Unnamed_3
Caption: Supplementary Data File S3

Genes (13): POF1B, CDC37, TTN, RPS6KA1, MRPS22, PIK3CB, MAK, EIF2AK2, PTK2, BLK, HSP90AB1, PPP4R4, TUFM
Column: msb201361-s4.xls-RNAi_daughter_plate_template-siRNA_daughter_plate_template
Caption: Supplementary Data File S3

Genes (13): PIK3CA, CILK1, GRB2, PRKDC, DDR1, HSP90AA1, AAK1, CBL, BCR, VAPB, FYN, PIK3R1, PHB1
Column: msb201361-s4.xls-RNAi_daughter_plate_template-Unnamed_5
Caption: Supplementary Data File S3

Genes (12): PIK3R2, AKAP9, TFG, CDH1, CDK11A, MET, LRPPRC, CCT3, SQSTM1, EPHA2, HSPA5, CDK9
Column: msb201361-s4.xls-RNAi_daughter_plate_template-Unnamed_6
Caption: Supplementary Data File S3

Genes (13): GSK3A, YWHAZ, CDK4, STAT3, ERBB2, CANX, CDK11B, CDH3, ARHGEF5, YES1, MAP3K9, HACD3, PPP2CA
Column: msb201361-s4.xls-RNAi_daughter_plate_template-Unnamed_7
Caption: Supplementary Data File S3

Genes (11): MAP3K11, YWHAE, CAV1, CTNNB1, MAPK14, SLC25A3, SHC1, CHUK, PPP2CB, GAB1, PKM
Column: msb201361-s4.xls-RNAi_daughter_plate_template-Unnamed_8
Caption: Supplementary Data File S3

Genes (12): YWHAQ, MAP3K10, ERBB3, TGM2, PKP2, MAPK12, CDK13, RPS6KA6, SHC2, FUS, PTPN12, PLEC
Column: msb201361-s4.xls-RNAi_daughter_plate_template-Unnamed_9
Caption: Supplementary Data File S3

Genes (59): CLK3, ITGAM, PPP2R1A, CDK1, POF1B, NEFH, PHB1, PPP4R4, FYN, CDK9, SHC1, ARAF, PRKDC, GPR78, CDK4, CAV1, CDK13, MAK, CBL, AKAP9, STAT3, PTPRA, EPHA2, VAPB, EGFR, PTK2, ERBB2, ITGAL, CDK2, AAK1, CHUK, CDC37, PIK3R2, GSK3A, GAB1, PKP2, AP2M1, CDK12, BLK, DHCR7, DDR1, FGFR4, HACD3, GRB2, RAF1, PLEC, ERBB4, IKBKG, MET, MYH9, CILK1, TFG, FUS, GAPDH, BCR, ERBB3, TUFM, TGM2, SHC2
Column: msb201361-s4.xls-PC9_vs_PC9GR-Unnamed_0; msb201361-s4.xls-PC9_vs_PC9GR-Unnamed_5; msb201361-s4.xls-HCC827_vs_HCC827ER-Unnamed_0; msb201361-s4.xls-HCC827_vs_HCC827ER-Unnamed_5; msb201361-s4.xls-HCC4006_vs_HCC4006ER-Unnamed_0; and 1 more
Caption: Supplementary Data File S3

Genes (13): PIK3R2, SHC1, FGFR4, CILK1, ARAF, AAK1, DHCR7, EGFR, ITGAM, GRB2, ERBB4, CDK1, PKP2
Column: msb201361-s1.pdf-2-GPR78
Caption: Supplementary InformationSupplementary Table S1, Suppementary Figures S1-6

Genes (13): BLK, CDK13, ARAF, EGFR, FGFR4, PLEC, PIK3R2, GRB2, CDK1, SHC1, CDK9, ITGAL, GPR78
Column: msb201361-s1.pdf-2-ERBB4
Caption: Supplementary InformationSupplementary Table S1, Suppementary Figures S1-6

Genes (8): ACTB, SHC1, PTPRA, MYH9, ACTG1, EGFR, GFAP, GRB2
Column: msb201361-s2.xls-HCC827-GRB2-Symbol_prey
Caption: Supplementary Data File S1

Genes (11): PRSS3, AP2A2, EGFR, GRB2, MYH9, AP2A1, ACTG1, SHC1, HNRNPU, GFAP, ACTB
Column: msb201361-s2.xls-HCC827-SHC1-Symbol_prey
Caption: Supplementary Data File S1

Genes (10): EGFR, ACTG1, ACTB, MYH9, HNRNPU, EWSR1, HNRNPF, HM13, HSPB8, GFAP
Column: msb201361-s2.xls-HCC827-UBS3B-Symbol_prey
Caption: Supplementary Data File S1

Genes (17): HBB, HNRNPU, LMNB1, PIGR, GFAP, LACRT, HBG1, HBD, SCN2A, LSM12, C1QBP, HSPA8, HBG2, LMNA, HM13, NUFIP2, HBE1
Column: msb201361-s2.xls-PC9-GFP-Symbol_prey
Caption: Supplementary Data File S1

Genes (15): ACTC1, GRB2, GFAP, ACTA1, SHC1, MASP1, HSPA8, POTEE, POMC, ERBB2, EGFR, SHC2, POTEF, ACTG1, ACTB
Column: msb201361-s2.xls-PC9-ERRFI1-Symbol_prey
Caption: Supplementary Data File S1

Genes (16): CALU, NUCB1, HSPA5, FUS, EWSR1, HNRNPD, HNRNPU, HNRNPDL, GFAP, ACTG1, ACTB, RCN1, PDIA6, TFG, RCN2, PPP4R4
Column: msb201361-s2.xls-PC9-GRP78-Symbol_prey
Caption: Supplementary Data File S1

Genes (17): AP2A2, EGFR, MASP1, AP2S1, AP2B1, HSPA8, NUMB, REPS1, GFAP, AP1B1, BCR, MEA1, AP2M1, EPS15, AAK1, FCHO2, AP2A1
Column: msb201361-s2.xls-PC9-AP2M1-Symbol_prey
Caption: Supplementary Data File S1

Paper: PMC4039310
